Gene lists read by software from the paper's tables and supplementary files (Rummagene). Names were converted to human gene symbols, whatever the organism studied; row order is not kept.

Genes (12): JAK2, FADS1, SMAD3, MUC1, SNAPC4, CREM, GPX4, PTGER4, ZPBP2, ICAM1, IRF1, SCAMP3
Column: 12864_2018_Article_5277.nxml--Target_gene
Caption: pointing to them, say, the number of TFs differentially regulating these genes. The top **5**  Top-ranked genes based on their differential regulated edgesWWTR1WWTR1-AS1CDKN1APRRC2CUBE2D3

Genes (5): NFATC2, FOSL1, NFIX, HIVEP2, BATF
Column: 12864_2018_Article_5277.nxml--TF
Caption: pointing to them, say, the number of TFs differentially regulating these genes. The top **5**  Top-ranked genes based on their differential regulated edgesWWTR1WWTR1-AS1CDKN1APRRC2CUBE2D3

Paper: PMC6311931
